Gene lists read by software from the paper's tables and supplementary files (Rummagene). Names were converted to human gene symbols, whatever the organism studied; row order is not kept.

Genes (7): AGRN PIK3R2 TCF3 SKI MYO1C BCL2L11 MAP3K10
Column: oncotarget-09-20351-s003.docx-0-Unnamed_0
Caption: 5 were observed in the cells exposed to MWCNT and SWCNT (Supplementary Figure 3; **Supplementary Table 3**)

Genes (12): BCL2L11 AGRN TCF3 HDAC4 MYO1C FGFR1 SKI ATM MAP3K10 NPAT PIK3R2 DNMT1
Column: oncotarget-09-20351.nxml--Unnamed_0
Caption: Expression of several genes selected for the study were significantly altered for MWCNT exposure (BCL2L**1**)  Summary of RNA expression data for the genes studied for pyrosequencing assaysAGRNATMBCL2L11DNMT1FGFR1HDAC4MAP3K10MYO1CNPATPIK3R2SKITCF3

Paper: PMC5945544
